Paper: PMC6042268
Gene lists read by software from the paper's tables and supplementary files (Rummagene). Names were converted to human gene symbols, whatever the organism studied; row order is not kept.

Column: 13058_2018_Article_994.nxml--Gene_Location; 13058_2018_994_MOESM1_ESM.docx-4-Gene
Caption: worthy of further investigation; all but two of which had ICCs > 0.5 (Table **4**)  Ratio of hazard ratios and 95% confidence intervals for the interaction between 25(OH)D and methylation on the risk of breast cancer within 5 years of enrollment (1024 cases, 1270 from subcohort, including 46 additional casesa); CpGs with Fisher combined p values < 1 × 10−5 for subcohort combined with case comparisonCofficientbPPFIA1SLC29A3SMARCD2PPP1R9A5p15.1P4HBFAM49AUBDEPHX1PLBD1DNAJB6SPNTRPC4APGLYATDMBX1HIPK2
Genes (15): SLC29A3 PPP1R9A DMBX1 PPFIA1 UBD DNAJB6 CYRIA GLYAT P4HB HIPK2 SPN EPHX1 SMARCD2 PLBD1 TRPC4AP

Column: 13058_2018_994_MOESM1_ESM.docx-1-Gene; 13058_2018_994_MOESM1_ESM.docx-2-Gene; 13058_2018_994_MOESM1_ESM.docx-3-Gene
Caption: be postmenopausal, to be obese, or to be currently taking hormone therapy (Additional file **1**)  Table S1. Characteristics of participants included in the vitamin D and methylation substudy (Sister Study, 2003–2009); only non-Hispanic white women included. Table S2. Associations between 25(OH)D and methylation at CpG sites in vitamin D-related genes (p > 0.05); Sister Study subcohort (n = 1270). Table S3. Interaction effects of 25(OH)D and methylation at CpG sites in vitamin D-related genes on the 5-year risk of breast cancer (1024 cases, 1270 from subcohort, including 46 additional cases): ratio of hazard ratios and 95% confidence intervals for CpGs with interaction p values > 0.05. Table S4. Interacting effects of 25(OH)D and CpG sites in vitamin D-related genes on the 5-year risk of post-menopausal breast cancer (852 cases, 1026 from subcohort, including 41 additional cases): ratio of hazard ratios and 95% confidence intervals. Table S5. Ratio of hazard ratios and 95% confidence intervals for the interaction between 25(OH)D and methylation on the 5-year risk of postmenopausal breast cancer (852 cases, 1026 from subcohort, including 41 additional cases); CpGs with Fisher combined p values < 1 × 10−5 for subcohort versus case comparison. Figure S1. Quantile-quantile plot for the association between the epigenetic-by-25(OH)D interaction term and breast cancer risk among postmenopausal women. Figure S2. Volcano plot for the associations between serum 25(OH)D levels (modeled continuously) and DNA methylation at 423,500 CpG sites among 1270 non-Hispanic white women randomly selected from the Sister Study cohort (2003–2009). Figure S3. Manhattan plot (top) and quantile-quantile plot (bottom) for the association between DNA methylation at 423,500 CpG sites and serum 25(OH)D among non-Hispanic white women with breast cancer (n = 1024; excluding those who were selected as part of subcohort). No CpGs were statistically significant at q < 0.05. (DOCX 419 kb)
Genes (8): CYP27B1 CYP24A1 RXRA NADSYN1 CYP2R1 GC DHCR7 VDR
